Paper: PMC5940770 (part 24 of 49)
Gene lists read by software from the paper's tables and supplementary files (Rummagene). Names were converted to human gene symbols, whatever the organism studied; row order is not kept.

Column: 41598_2018_25357_MOESM4_ESM.xlsx-Pathway_database-Unnamed_128
Caption: we queried the induced DE genes in the MSigDB database32. Nine of the top 1**5**  Supplementary table 5
Genes (300): MED22 RRAGA RAD1 PLPP1 GTF2F2 FPR1 FOXO4 LCT LIPE CRYM MAP2K7 ELOC NDUFV2 DLL3 HLA-B P2RX7 OPA1 CDKN2D GALNT6 CD70 MAP2K2 GLRB EGF GSK3B RYR1 TAS2R5 XAB2 EFNA5 PCSK1 SIK3 DYRK2 MDM4 GPR132 HLA-DRB1 DCTN2 SH3GLB1 MAP3K3 KCNA5 GLS2 CACNA1S DPF2 PLCB2 CHGA RNF19A LIN7A CD9 CASP4 IL10RB TCF4 EHMT1 ZBTB18 OTUD7B MDFI LARGE1 OR2W3 IFI6 POLR2C YWHAZ SRA1 STK11 CXCL3 CECR2 CXCL12 FGB FXR1 INSR MED20 FOXD2 MSRB2 HSP90AA1 RPA4 SF3B4 SIK1 FZD5 PCDHB2 RB1 SNCAIP ARHGEF1 AP1G2 GIT2 FGF10 UQCRFS1 NUDT4 KCNJ1 ARL1 TSSK6 TCF7L1 GABBR1 EID2 CD200 SPTAN1 NLRP1 RUNX3 SCN4A KCNH2 ADGRV1 TGIF1 LY75 SELE IL26 NPTX1 TRPV4 PLD1 IKBKE SYMPK ECPAS LCK LMNB1 IFNA10 IL31RA CARD8 GJA1 SOD1 PSMB5 MYOM2 RAB3GAP1 MTNR1B BRCA1 HDAC5 MUC7 NPFF PPP1R17 SLC7A9 CIT ATP5MC3 PSMC3 NCK1 SFRP1 FPR2 RPL41 PRKCA TIMM17A PSMD11 FBXW7 CAMK4 TSPYL2 ITPR1 CD226 COMMD7 DYNLL1 SLC3A1 SAA1 KIF23 KAT8 INTS1 RPL3 GUK1 NKX2-5 FANCG PLCG1 IRF3 CSF1R PTPN9 DSPP EHHADH BIRC5 MYH6 IFNW1 LMTK2 PAK4 NOTCH2 HDAC10 RPS17 NR1I3 DGKQ HDAC11 SOST TPST1 PSMB9 UBE4B RAB3GAP2 BST2 SMC1A NPSR1 NGEF PARN CAMK1D PSMB3 HCN2 MLYCD MAML1 RNF138 SLC39A1 FCGR3B SOX9 AXL E2F1 PDK2 UBE2Z WASF2 POLR2D OR2C1 PRLR SCNN1G PDE1A GCKR MYH9 CASP3 UGT1A4 NPAS2 KCNJ2 PCNP MAPRE1 CDC42EP5 GRIK4 VPS4B PEX10 OGG1 ZNF281 DUSP10 NUP107 CYP4A11 CORO1C LTA PTPA PLK3 F5 FOS CD46 ESRRG NPLOC4 CUL5 PRSS2 EFNB3 CACNB3 SLC2A8 EEF1A1 CBL NCF1 SOCS1 FTL ADGRB1 SIRT4 UNC5B TFAP2A CDKN2B DNMT1 MLN RPL39 PLCE1 GFRA2 MAP4K5 PCBP4 DLK1 MARK1 NOTCH1 PPT1 MIPEP MSN KDM5A UQCR10 NDUFC1 RPAIN YBX3 RAB35 SRSF3 NUAK2 TP53 TOMM22 EPC1 PDS5B FASTKD4 IFNK CDH13 CHEK2 DPM3 SH3GL2 TAP2 CDK6 FGF20 ZMYM2 BTRC CXCR4 SYK NUTF2 SMARCB1 PPARD RABGGTA GNA14 PITRM1 RABEPK EIF2B2 RPS6KA4 SP1 PYDC1 SLC13A4 PNKP RHOT1 PECAM1 FBXW4 GINS4 DIS3 FADS2 PTPRC CRADD KRT6A GABRB3 RXRA PIK3R4 TNFRSF10C

Column: 41598_2018_25357_MOESM4_ESM.xlsx-Pathway_database-Unnamed_129
Caption: we queried the induced DE genes in the MSigDB database32. Nine of the top 1**5**  Supplementary table 5
Genes (299): NPM2 IL10RB ECH1 PKD2 EIF1 CYBB NPAS2 RER1 ARSB CD79A MON2 KCNJ3 KDM5B TNFRSF10D ZNF254 RYR2 ROPN1B S100A11 THRB TBX2 SMARCA5 RPGRIP1L RAB3GAP2 IRF4 MUCL1 GLUD1 SKP2 ORC1 SPACA3 WASL NDUFC2 DCTN3 KIF2A SP2 PCBP1 NR2C2 CEP290 EEF2K PCDHB3 NHERF1 KCNJ10 CXCR4 LRIT1 CD28 SLC39A2 SCN4B MED21 PSMC4 MAPK1 CHRNA1 TFAP2B MLNR INTS10 SELENOS PF4 SRC RAB5A PSMB6 GPR17 MYH10 CASP4 MECP2 BNIP3 TIMM50 KCNJ6 CDK5 RPS14 MAML2 MAP3K10 NVL UBXN8 TBX1 FBXW5 CARM1 HIPK3 RNF144B MAP3K1 CXXC1 PML PLCH1 B3GNT3 PTPN11 SPTB PRDM1 VTA1 CAMK2A SH3GLB1 SNCA FARS2 SUCLG1 NMBR PPY CDC42 IFNA14 DKC1 PSMC1 TAS2R7 GALNT7 NTS EIF2A MYOT EFNB1 DNAJC4 CORT HMOX1 CD226 TCF7L2 PTPRA FGF21 E2F2 OR2C3 CDC7 SRSF4 RPL30 DYNLL2 PIK3R5 CTCF TGFB2 FGF16 LIMK1 PRG3 CBLB MPST FOXD3 SHC1 IL12A POLR2D MARK2 RPL5 RHOT2 PSMB4 FCGRT SLC2A9 CAMKK2 NMS GMNN NPFFR1 EEF1E1 PHGDH MDFIC TIMM17B FOSB ERC1 DRD1 KATNB1 TGIF2 TGFB1 LASP1 SLC5A7 NR1D1 UNC5C PEX12 GLP1R UQCRH EIF2B3 HDAC8 SRP14 RPL3L SMCP CACNB4 PRSS3 GRIA1 UQCR11 AP1S1 SPI1 OTX2 FBXO5 ETV1 BAIAP2 MED23 SIRT5 NUP133 LCAT RAD17 ATP5PO VPS45 PLK4 RGS3 GRIK5 GABBR1 ZNF345 IL27 PLG PDS5B CDKN1A PDE1B F7 SLC30A3 STK17A UGT1A5 SFPQ HDAC2 UBE3A RXRB DST LNPEP CITED2 ARL6 FGF10 ITPR2 GDI2 NUP107 SOCS2 IL6 RPS6KA5 CD55 ILK GMFB MDFI GTF2H1 HTATIP2 CDT1 GABBR2 PTPRR PLCB3 TJAP1 RB1 IRAK1 POLR2E RPS18 SPHK1 PTPA NPY MYL6 CACNA2D1 HNRNPA1 LTK CRTAM FPR3 RBL1 MYH7 CSF3 FZD6 NGF DYRK2 FYN RSAD2 FZR1 TOMM34 RPS27A OGT NFKB1 GFRA4 NT5C PDK3 CYCS CASP5 ZMAT2 ZBTB17 NOTCH2 HCN3 IL4 LYVE1 BRCA2 MSRB3 SNRNP200 GLRA1 NDUFV3 RABGGTB POLA1 SGK1 ENOX2 DLX2 PAK6 CRYZ NME1 UBR3 PSMD12 DUSP12 MAP3K4 GABRG2 FOXP3 KIF1C IL10 CXCL5 HLA-DRB3 PEX1 BUD31 PRKCB GNA15 RUVBL2 CYP51A1 BTN1A1 OR2Y1 DNMT3A MSMO1 XCL1 PLD2 PROK2 VAMP2 CDKN2C SELL LLGL1 EGFR FES NCK2 KCNH3 CROCC PDHB

Column: 41598_2018_25357_MOESM4_ESM.xlsx-Pathway_database-Unnamed_130
Caption: we queried the induced DE genes in the MSigDB database32. Nine of the top 1**5**  Supplementary table 5
Genes (296): ELOB OR2D2 SNRNP40 VPS9D1 ARSG RAB3GAP1 CYGB PTTG1IP TONSL UBR5 HLA-DRB4 MMP3 KLF1 MT3 SLC11A2 SOCS3 NUSAP1 GPR18 DAXX MECP2 SLC6A14 ECHS1 IL10RA RPS15 CACNG1 SMC4 UGT1A6 PSMD13 GLYAT GNAI1 NMUR1 CASP5 SUCLG2 ARL6IP5 EGFR SELP CAND1 RBL2 S100A12 FZD7 CXCL6 RAD17 NUP133 UQCRB WIPF1 TIMM23 SCG2 GCK RAB7A DCTN4 RHAG NMUR2 GPC1 E2F3 XCR1 ADGRL4 SLC30A4 ORC2 CSTA IL5 CYCS GPR45 INTS12 PRKACB SPHK1 IL3 CLEC3A FGF12 YIPF6 NRF1 CDX2 SFSWAP PEG10 EI24 IRF5 SCN5A PRKD3 PTPRB RAX CAMK2D NMU FGF18 PSMB7 ETV7 PAK5 FCN1 RPL4 SLC30A1 CHRM1 INSR NUP153 FOSL1 FGR SP4 RYR3 DNMT1 GABRG3 RBL1 GATAD2A CEP57 CTBP1 CD80 RTN4 CRYAA FOXC1 MAP3K11 PIM2 GABBR2 KDM5A TGM3 PNMT BRCC3 SNCA SHC2 NTSR1 NOTCH4 NR2F1 TAS2R8 USP9X PEX13 WFS1 RRAGA POLD1 CACNB1 UNC5D CHRNA7 IL12A LIPE CDKN1B CD300C MSMO1 PSEN1 MTX2 FARSB MSRA FOXD4 ST3GAL2 MYH11 MAST1 MYO1E KIF2B HDAC4 SQSTM1 MAPK10 B4GALT1 PLCB4 PFKFB1 GLRA2 CDKN2D RIMS1 GLP2R BTN2A1 NEBL POLR2F SMAD2 MAFF GABRA1 EIF1B GDNF FGF3 HDAC3 TNFSF10 DRD2 ELMO1 NGFR KCNJ4 RAD21 SPTBN1 MAML3 PLPP1 EPX SRSF5 EFNB2 SLC40A1 MYH9 PEX6 DPP10 HOMER3 MEIS2 CDH13 CYP7A1 IL12B EIF2B4 LYZ NPFFR2 TGFB1 CTNNBIP1 URI1 PTPN6 POM121 GTF2H4 PSMB5 OTOF NDUFA13 RPL31 MED23 HCN4 SLC12A4 HK1 UQCRHL SOCS2 CD74 CD24 PDIA3 PRKCG CDK5R1 NEB GHRL PSMC5 GRIA2 EGLN1 FRK WEE1 GORASP1 CRHR1 PSMC2 NR6A1 SOD1 TJP1 IRAG2 NDUFS1 LATS1 KCNH4 LYN MED26 OR2Z1 PIK3R6 HELLS FBXW7 PDK4 NFKBIA HPS1 ICMT F8 EDA STUB1 SMAD3 ITGA6 KIFAP3 ZNF396 TIMM17A GRIN1 EEF1E1 MDM2 RNF182 NQO1 NHERF2 PTPRC CDH1 ITPR3 TP53 PDE1C IL7 RANGAP1 DNMT3B OLA1 EBI3 SLA2 KNL1 RPL11 ZNF281 MAPK3 ERCC1 SARS2 TBX3 UBE3B RPS19 KCNJ12 SRP19 PROK2 CASP6 FSHB CCL3 AP2S1 POLR2E ATP6AP1 PMPCA PFN1 LGALS13 LPXN SAC3D1 PCDHB4 PRKCI DLX5 IFNA16 PCBP2 CTNS BAK1 CYFIP2 RGS4 STK17B TGS1 KDELR2 NT5M MAP3K5 SESN1

Column: 41598_2018_25357_MOESM4_ESM.xlsx-Pathway_database-Unnamed_131
Caption: we queried the induced DE genes in the MSigDB database32. Nine of the top 1**5**  Supplementary table 5
Genes (296): THRA PFKL NMUR2 SNRK PRKACB MAST2 SMAD3 BACE1 NMUR1 LTB POLE SOCS4 EI24 HPS4 SLC4A11 TYROBP IL32 LPCAT1 TCIRG1 ERCC2 GLA RPL6 MEN1 DOLPP1 UGT1A7 KCNA1 CLEC3B CAMK2G NEFL THRAP3 CDKN1C CD33 MTHFD2 NTF4 EFNB3 SASS6 STK3 UFD1 RPH3AL KIF2C SATB1 HDAC5 RRAGC GABRB1 MOS PARVA TJP2 IL15 SELPLG RASA1 MALT1 MYO3A HEXIM1 RAD9A AP3B1 IL12B RABEP1 ORC3 PIGU DCTN5 FOSL2 CD28 MYL6 GRIK1 RHCG GLRA1 IFNA17 SMARCA2 GLRB CACNG2 H2AX CDK6 CYP4F11 ETFA SLC6A6 SOCS1 PIK3CA FGF4 PPM1B FOXN3 PPP2R5C CYP7B1 MAP3K12 PSMB8 LMTK2 INS NOX4 NSRP1 CACNB2 ADGRE1 NDUFS4 SCN11A NTHL1 CLCN3 DAZ1 PRKACG PLCB1 KCNIP2 NMB KLF10 CASP6 CCL5 UQCRQ FZD8 PSMC6 FOXE1 HDAC4 CRIPTO NTSR2 CRYAB GPR39 CEBPA POMC PSMD14 HLA-DRB5 SCN7A MED26 ST3GAL6 KIFAP3 CDK13 DRD3 CACNA1D GNAI2 TPR PGK1 PCBP4 NPHP3 UCP1 FTH1 BEX3 SLC13A4 TP63 PEX14 CDKN3 E2F6 CTAG2 OR2D3 DAD1 OXSR1 USP9Y RPS15A AS3MT OR3A1 KRTCAP2 INTS2 EP300 PYCARD LATS2 SUPT4H1 SLBP FCN2 HOOK3 SPINK5 CXCL9 EML1 KCNJ5 SOCS2 FSHR MYL2 CTBP2 NDUFS2 RARS1 DLX6 PSMC3 MAPK11 RBL2 EIF1 GADD45A CD79A CFL1 MAP2K1 OXCT1 MSRA CDH13 ECPAS CRHR2 MXI1 SMAD2 SHC3 HK2 IPPK MED30 MED1 BUD31 TIMM44 GRIN2A PICK1 NR2F2 IRF6 PCDHB5 BABAM2 SCRN1 DUSP2 SLC30A2 TBX4 CD81 ECM1 KCNJ14 CASP7 S1PR2 FKBP9 RPL12 FGF16 CASP8AP2 TGM5 CXCL10 RPL41 PDCD4 MYH14 ADGRG1 UBE3C SMC1A PRLR S100A7 HRAS MDM4 GMFB PSMB6 F9 GTF2I CUX1 TIMM17B SPTBN2 ZNF345 FRK FECH GCM1 EIF5A CALR EIF2B5 DSC1 FGF2 SPIB PTPRC NFKBIB PTAFR IL10RB MAP2K3 ARRB1 RRM2 PRKCZ INHBA RGN BAX EIF2A SRP68 RNF220 RBP3 RAF1 TAS2R9 SEPHS1 GOT2 SNRNP70 PLCD1 POLR2F WIPI1 PIKFYVE RAD50 PGAP1 PSEN2 POLR2G TSC2 NEBL SETX EZH2 GRB2 NUP160 DMTN GABRR1 PDE2A CYFIP2 ECI2 PIN1 MAPK1 RGS3 GCNT1 CAPG SOX15 VANGL1 SOCS3 PA2G4 UQCRC1 NPS RPL34 ILK ATP6AP2 SLC30A5 CHRM2 MAP3K6 PFKFB1 MAGT1 DR1 ZNF593 SRSF6 SCIN ZFPM1

Column: 41598_2018_25357_MOESM4_ESM.xlsx-Pathway_database-Unnamed_132
Caption: we queried the induced DE genes in the MSigDB database32. Nine of the top 1**5**  Supplementary table 5
Genes (296): PKMYT1 CAND1 PSMD2 ORC4 CDKN2A DAD1 NUP205 RHAG NUP214 SLC30A3 IFNG CD79B SREBF1 PRODH TRIB3 SDHA RNF25 MED4 MAP3K11 KNTC1 CFLAR PFKL NT5C ECM2 KPNA3 FOXD3 MYNN IPO5 BSCL2 MALL PLCD3 FGF5 KCNJ15 NUDT3 RCVRN HPS4 SLC8A1 PIP4K2A CASP8 MAPT SLC34A3 CAMK1 EIF2AK1 CDT1 CBX1 PROK2 MTHFD2 CACNA2D1 MYO1E ARRB2 LYN GPX4 HDAC8 SMAD3 CDSN RAD51 SCN9A GPR4 CASP7 HDAC5 MED27 KTN1 SPA17 IL4 PIK3CB ADGRE2 INTS3 PSENEN SESN1 RALBP1 PTPRD SLC7A2 SRGN SMAD4 NPM1 PDCD6IP UQCRC2 CD86 RB1 EPGN UBA52 CCL8 OR2F1 NPBWR1 MCTP1 VDAC1 GREM1 FOXO4 DSC3 SPTAN1 MTHFR POP4 POLE2 STK36 AP3B2 SFN TIMM23 TJP3 RNF139 UHRF2 CEBPB VAMP3 CXCL12 KIF1C DPH3 FZD1 SLC31A1 MBL2 DCTN6 VCX CYP8B1 PCBP4 MYH9 FOXO3 UGT1A8 PIF1 S100A1 PSMB7 ATP6V0A4 MAPK12 PGK2 RPS19 DUSP22 IFNA2 BBC3 MYO9B SOS1 SMC3 SKP1 FEV SOD1 PGM3 UBE4A ETFB ASAH2 FGF17 SCN1B DRAP1 CTF1 LCK SIK1 SOCS3 RASGRP4 PC RYR1 KCNA10 HDAC3 EIF1AX TBXA2R SCAMP1 DAP CRIPTO CDK5 LTK NMUR2 PCCA CLDN16 LPL FGF3 SLC17A1 DCBLD2 RPL35 DRC4 EDF1 HSPA8 IL13 GLRA2 TNFRSF1A NTSR1 H2AZ1 GCNT2 CAMK1D ERCC3 FURIN PFKM CAPN3 HEXIM2 TIE1 NDUFS3 MAP3K7 PSD POLR2G RGS4 PTGDS SSB PSMC4 ERC1 PARVB HUNK PCDHB6 NPSR1 CD36 TIMM50 DRD5 GMFG MED12 EGF OPN4 GLTP SPHK1 NR4A1 GABRB2 NECAB3 INHA GRIK2 ULBP1 PEX16 KCNJ6 TRAK1 PSMD1 EML2 ZFPM2 RGS3 HSD17B3 PRKAG1 NUAK2 RPS2 PYDC1 EIF5A FADS1 SUPT5H PREP SMARCA4 GEMIN2 SNRPA GADD45B THRB GABRR2 VANGL2 RPL5 NEFL PLCB2 SPTBN4 EPS15 PRKCD FOXE3 CTSB UCP2 SCGB1A1 CLN5 PLCE1 MDFIC RABEPK CX3CL1 PSMB9 NMBR FZD9 MID1IP1 IL11 CDK13 RASGRF1 IQCB1 HAND1 SRSF7 GRIN2B SERTAD1 CHRM5 DMBX1 NR5A1 DAZL PDE3A TEK CD300C PRKD3 RPS27 MYBBP1A ZNF396 GNAI3 MAP3K13 POLR2H CACNB3 ENPP1 MRAS CXCR1 ADGRB1 IRAK1 ECD SULT1A1 SLU7 SORBS1 MAP2K3 CTNNB1 FOXP3 XBP1 KCNJ1 SIGLEC1 TGFB1 IL16 SOCS2 KLF11 NEXN MECP2 GNAS OR3A2 IRF7 NRAS

Column: 41598_2018_25357_MOESM4_ESM.xlsx-Pathway_database-Unnamed_133
Caption: we queried the induced DE genes in the MSigDB database32. Nine of the top 1**5**  Supplementary table 5
Genes (293): TAF8 EGFL6 PTGDR2 NMS C1GALT1 IGF1R SKP2 GABRB3 CDC123 CTNNBIP1 NPPB CAPZA1 PIP4K2B UCP3 FOXF1 PROC ENSA RGS4 PLK1 PSEN1 SAMD4A PLEKHG5 PIN1 PSAT1 OMP RYR2 MAML1 PTPRE RAB3GAP2 PGD PYY DTX1 ENPP7 IRF8 POLG FYB1 SLC40A1 HRH3 CLN3 GHRL SRC TIMM44 POLR2H LIMA1 KCNMB2 SLC30A5 OR2F2 PDLIM5 WIF1 UBE4B LIG1 RPL7 FZD10 CCS IL5 MAP3K9 SPAG1 PIK3CG RHCG ATP6V0B PPARGC1A SCNN1B CDX1 MDK SFTPD KIF20A RBFOX2 S1PR2 ERBB2 PSD2 ERCC2 MED6 SLC7A4 RPS20 DAP MCTP2 IL17C PDS5B TRIM28 ORC5 IFNA21 NCF1 TRHR SNRPA1 RAC1 OR3A3 VAPA CDK5R1 SMNDC1 INHBA MYO3A DET1 RDH10 NUDT5 OXT GLI1 PSMC5 GADD45G FOS NPW MSN NPB IRAK2 MAPK8IP2 XPO1 BUB1 ERC1 SIK2 PSMD10 SMC1A PLCD4 CDK2 SMARCC1 ADGRE3 CTTN PCCB HAUS2 MED13 INTS4 RPL13 MAPK13 HDAC6 PAK1 UGT1A9 SPN DUSP3 NPBWR2 PARVG DDB1 SULT1A2 IL11RA MTHFR CXCR2 CD33 MAP2K6 STK24 ERCC1 KLF12 CD37 ETFDH CLN8 CUL1 HELLS DBP IL17A KCNJ3 DMP1 NUDT21 NRAS SSH1 PLCB3 LMAN1 TGFB2 NEFM GCK CBX3 CHRNA7 MXD4 MDFIC CENPF CBL CD80 FOXP3 FGF6 TGFA HIC1 MRTFB NUP50 GADD45A TIMM8B ZNF593 LYN TEP1 RBSN GMIP KCNA1 SOD1 LTA4H MAN1C1 FURIN PSMD3 ULBP2 ERCC4 PIF1 MEA1 NANP RAD51B PIGA BAIAP2 SRSF9 SFRP4 PSMC4 SLN SIRT2 RANBP1 GRPEL1 KCNA2 SOCS3 VDAC2 FOXE1 SRPK1 PCDHB9 MEIS2 FGF2 TP53 PRKAG3 GLRB SCN2A EDA VCX3A PSMB8 DECR1 ART1 FGF18 ECT2 SOS1 EIF1B SON REG3A DPM1 CACNB3 PSMC1 KCNJ9 SREBF2 UPF2 SLC31A2 IL10 HSD3B1 CDKN2AIP TRIM22 FUT8 EDDM3A CXXC1 SRI TRAM1 UQCRFS1 RPS27A SLC17A2 CEBPD RASGRF2 RPL37 CYB5R3 KCNJ10 CAMK2A GRIK1 TRIM15 NF1 NF2 SMAD4 PFKM NUP214 GCNT3 SCAMP2 KRT19 KCNMB4 FGF8 NRG1 GRIN2C CAPG CX3CR1 GRIK4 MYH10 POLR2I GNAQ YIF1A PTPA MYL12B CASP8 NDUFS4 BCAM EIF2AK3 SDHD SMC4 CACNB4 RNF34 PDE3B ASPH PEX19 DSCAM DAP3 GEMIN4 EPB41 SFN NUAK2 GOLGA5 MAP3K14 PTAFR HES1 HBE1 S100A11 STK38 AP3D1 HAND2

Column: 41598_2018_25357_MOESM4_ESM.xlsx-Pathway_database-Unnamed_134
Caption: we queried the induced DE genes in the MSigDB database32. Nine of the top 1**5**  Supplementary table 5
Genes (289): RPL6 HEXIM1 GCNT4 EDN1 NPY LLGL1 SPDYA ERCC3 PEX11A ULBP3 GABRD CBX4 FGF2 CDC25B SRPK2 HJV ERCC6 BASP1 STK16 CYB5R4 CUL2 RPS2 NDUFS5 TFDP1 SNRNP200 DDB2 TGFB2 NUMA1 PLK2 RBPJ MAPK14 PSD3 PGD SULT1B1 TARBP2 PLCE1 SERTAD1 STK38L GSTZ1 TIMM10B SCN2B NMU DDIT3 ENSA GALR1 NF2 PTGER4 SCAMP3 PSMC6 CDKN2B DEGS1 RLBP1 FLI1 LIN37 SMC3 EIF2AK4 DUSP6 SUGP1 GPSM2 FADS1 RNF4 GPR55 GNA12 KCNA10 MED1 RPL38 DNM1 UQCR11 MAP3K2 SENP2 CLN5 SOCS4 ATP6V0C SLC39A2 TRIP6 HSP90AA1 NUBP1 SLC11A1 GPS1 SLC7A5 BCAR1 PLCB4 S1PR2 PDE7B SCNN1D MED14 INSR PML RALA RPS16 FOXF2 PSMB9 GSS SPHK1 IL5RA MTCH1 IFNA4 SOS2 POLR2J SMUG1 PSMA1 GAS1 KCNJ4 MYH6 MYL6 NUP54 GCKR TBX5 EPB41L2 CUL1 VCX3B CAPZA2 NPR1 DAPK1 SLC17A3 GLI2 PSMC2 CXCR3 CACNG1 PEX26 STIM1 NHERF4 DAP3 CMKLR1 CFL1 CBL PKMYT1 CHEK2 MATN1 RPS6KA1 OR2G2 GNAS CACNB4 PARP1 CAMK2B DAXX MYO9B SEPSECS MAP2K7 YES1 IL17B PSMD11 NPBWR1 SMARCC2 MAP1LC3A SPAM1 AP3M1 RPL13A CDK6 CD81 DMRT1 MKKS RAD51D SLC30A7 MAP2K6 PRKCB NANP CXCL1 NLRP12 CAPZA1 C3AR1 DUSP11 MYH10 GEMIN5 SSH2 TRIM28 CTTNBP2NL RANBP2 GRIN2D CAMK2D VCAM1 ERCC2 LAPTM4A BUB1B PTAFR NRIP1 PSMC5 FGF7 PPIE CHUK WNT1 MAML2 EIF2A FOSB RPS21 TP63 TWIST2 KCNA3 TIMM9 FOXF1 TSHR SNRPB KCNMB3 FZD2 DUSP4 KLF7 KDELR1 SLC4A1 MBTPS2 PTPRF PGLS CCT8L2 HCFC1 IL17RB ATF6 PEX1 SIK3 PARD3 UBOX5 STAT3 MAP4K1 ZBTB17 PIM1 OPRK1 IL12A HDAC7 IGF2R UGT2A1 HDAC1 MED7 OLA1 GRIN2A IRAK3 SIRPG PIP5K1B SRF ETNK1 POLR2I CBLC RDH12 PRSS1 FGF9 CD36 PDE4A MEFV SHC1 POLH TGFB3 NDUFA13 MEN1 HIF1A RAMP2 RYR3 PSEN2 TRIM33 ERCC1 CEBPG PIGB RPS6 PIK3R1 FTH1 OXTR USE1 LAMC1 HSD3B2 MDM2 PSMD4 TLK1 INTS5 PDGFA UQCRH IRF9 ERC1 SON EDA2R ART3 HBZ CDK4 NUP42 ERCC4 KCNJ12 PSMC1 GAD1 CD40 GLI1 S100A6 VPS4B DPM2 TGFB1 VDAC3 NCS1 LMAN2L NTRK1 NUDT1 NFS1 NUFIP1 RPL7A TERT GAMT

Column: 41598_2018_25357_MOESM4_ESM.xlsx-Pathway_database-Unnamed_135
Caption: we queried the induced DE genes in the MSigDB database32. Nine of the top 1**5**  Supplementary table 5
Genes (289): CXCL10 EBNA1BP2 ATG3 HSD17B4 NLGN1 P2RY1 PLAGL1 CACNG2 TNF POLI GSTK1 ASGR1 UGCG SULT1C2 KCNMB4 RPS27 FGF5 UQCRHL NMUR1 MED16 RPS23 ERCC2 TGFB1 HIRA CBX5 NXF3 XCR1 PF4 SLC4A11 RAMP3 STIM2 TCF3 OR2G3 PLIN2 SET PARP3 HNF1A NUBP2 ESPL1 DDX25 FGFBP1 MCAT S1PR3 SLC40A1 PPP1R8 STK4 TGFBR1 TAX1BP1 MDM4 IL6 PAIP2 RPS20 PTPRG CYP11B2 FOXC1 BCAM WBP2NL NPC1 STOM MAP1LC3B MGLL TSG101 IRS1 SLC7A6 LMNB1 SCN4A EIF2AK1 AP3S1 EIF2B2 DAG1 CEBPZ CUL3 HEXIM2 DAPK2 EDF1 CXCR4 CDSN OR4A15 DPM3 PEX1 EREG KCNA4 POLR2J CBLC BUB3 RNF41 NCF1 PABPC4 SPRR2A RPL39 DNM2 PSMD5 PSMD12 FZD3 ITK GATM CFLAR HDAC8 GLMN MED8 SMARCD1 DAPK1 EDN2 PSMC1 CAMK4 GRIN3A SLC17A4 HTATIP2 RANBP3 GSTM3 MAP3K3 VTI1B SLC30A8 ATP6V1A REEP1 RAD52 PSD4 NUP62 H2AC4 FAAH GEMIN6 DAZ1 S100B GNA15 LARGE1 IP6K1 PEX3 PSMD14 BCAR3 SOD1 C5AR1 FDX1 USP33 TP73 ERCC5 RALBP1 NPBWR2 CHRNA1 CAPZA2 POLR2J2 PSENEN RPL14 MAP3K20 MYH14 FOXG1 PINK1 MX1 KCNJ5 DMRT2 GLRA1 PDE4B LIN52 GABRE DUSP5 PSMD1 EPHA5 SFN SNRPB2 PSMA2 PTPN1 MAP3K10 IL18 PPM1A ERCC3 PDGFB PRSS2 MMP23B CELF3 CD37 PTGIR SCG2 MEIS2 P3H4 GLI3 PIGC MED12 NFS1 NUDT10 PRKCE CDKN2C MAZ IKBKE KDELR2 RPS6KA2 GLRX2 KLF9 PGLS SLC25A1 UBR5 FOS IL12B PSMC4 NF2 SNRPB THEM4 UGT2B10 STK11 GAS7 VAV1 SUPT3H CAMK2G FYB1 GRIN2B SCN11A GPR65 PEX6 MAP4K2 MID1IP1 TK2 SNRNP40 NTRK2 MAML3 PI4KA KCNA2 HADH POLR2A CLN6 FXN SERINC1 TJP1 PLCG1 NDUFS6 CDC42 CD14 GPS2 LPCAT1 PCDHB10 DUX1 GALR3 SMARCE1 CNTFR SPHK1 RPS17 SMAD3 PLA2G15 MAPK15 RNASE3 EFEMP1 SCNN1G CARD14 INTS6 TOMM22 MYH7 CD86 CIDEA ALYREF STMN1 SREBF1 FOSL1 CDK5 UBA52 STAU1 GHRL SOCS5 HCFC2 FOXF2 UQCRB CCDC88A THY1 IL18RAP TRIM21 SPEG CD40LG IFNA5 VCAN WNT10A DEGS2 EPGN SMARCA5 PSMC3 GNB1 ODF2 TRNT1 PIP5K1C RFX3 HSP90B1 NOTCH4 CUL2 NUAK2 DDIT3 NSD1 KCNJ14 CADM1 PIK3R2 POLA1 NPY1R RDH5 RPS28 EPB41L4B

Column: 41598_2018_25357_MOESM4_ESM.xlsx-Pathway_database-Unnamed_136
Caption: we queried the induced DE genes in the MSigDB database32. Nine of the top 1**5**  Supplementary table 5
Genes (286): EPHB2 SCN1B CDC42EP1 GLP2R EGLN1 HIC1 TNFSF14 SURF1 SOCS7 H2AC6 SAE1 FURIN SLC17A5 GABRP DSP CCDC88A FOSL2 POLL OBSCN SHC1 ERN1 MXD4 TGFBR3 RPS18 PRKN IL12RB1 NUCB2 CD209 RAD54B NDUFS7 FABP5 OIP5 ERCC5 DYRK1B DAPK1 GALNT1 KCNA3 ME1 HNF1B MIF INTS7 GRIN3B VAV2 PSMD10 NMUR2 UQCRQ NUP62 GPR68 PIGF FOXH1 SHROOM2 ERAP1 PTPA NFX1 UBE2D1 MAP1A TWIST2 TBCC CNTN4 CDKN2D OPTN PGK1 SUN2 MYL9 PPARA LRIT1 RAB11A DEDD TGFBR2 CDK5R1 SLC25A11 DAPK3 POLR2K GNB2 PDE4C GCH1 GFI1 SERINC2 PCDHB11 TYMS GSTP1 CELSR1 SPDYA TRPC4AP MORC1 FDXR GYPA FYN OPTC NUAK2 KCNJ6 LIN54 HTR3A SNAI2 LHX6 NR1H4 CD46 RPL7 ZFYVE16 PPP5C TJP2 PAWR GNAI2 HMGA1 GRB2 ILK BCAP31 PTH1R PDGFC DAPK2 RO60 SCN4B CUL3 RPL3L MDM2 RPS21 MYH9 ATP6V1B1 FOSL1 EVL UGT2B11 KCNA5 PHKA2 IRS2 VCP RANBP9 CXCL8 CAPZB CIAPIN1 FZD4 PSMC2 HSPA13 PRPF3 RPS27A HACD3 PSMC5 PSMC4 TPR TBX3 PSMD6 S1PR4 HADHB CCDC88C MED13 RCE1 TCIRG1 RIPPLY1 CUL4A IL18BP RNF6 SPRR2B CBY1 DGAT1 TGFB2 CDX1 NUDT1 IFNA6 MAP1LC3C MAPK4 CAND1 WFDC2 SFTPD PTPN2 CAMKK2 RPS6KA3 ECE1 GAP43 TAX1BP1 PML STK17A NPW PLA2G4B KCNJ15 GLYCTK PIK3R3 P2RY10 EPB42 SMARCD2 CXCR5 VHL TOMM34 NCR1 POLR2B GRK1 FGF9 NPY2R PSMD13 PITPNB BCL10 SLC4A11 HDAC8 DNAJC19 NPC1 FOXC2 CLRN1 GLRA2 CD8A KHDRBS1 POLR2J3 MAP2K3 DTX3L MIA3 SNRPD1 ATG4A SST GPX1 TRIB3 CIDEB EFEMP2 TCF4 KATNBL1 ICMT MAP3K4 RNASE2 SNRNP70 TRIP10 IP6K2 LIN7A EIF2AK3 DUSP6 TINAG SPRED1 MAOA NUDT11 SOD1 RDH8 PLCG2 MED17 SCG5 ERCC3 NUP88 MEN1 ASH1L SMC4 IL1A EIF2B5 CXCL12 PEX6 KNG1 CECR2 GEMIN7 SMC3 DERL1 RER1 MAP4K3 CACNG4 MAP3K11 PRKCG TGFBR1 CYP1B1 AP3S2 CGREF1 PF4V1 PRSS3 NVL WNT10B PSMA3 TAF10 PICK1 RPL15 POLD1 EDN3 SELP OR4A16 PLP1 GHSR TRERF1 ITPKA PTPRH PAIP2B RERE RPS24 DAZL OR2G6 CD40 HDAC9 VAX2 SLC7A7 ZNRD2 SLC31A1 C7 OPCML ERF CADPS CARM1 LDLRAP1

Column: 41598_2018_25357_MOESM4_ESM.xlsx-Pathway_database-Unnamed_137
Caption: we queried the induced DE genes in the MSigDB database32. Nine of the top 1**5**  Supplementary table 5
Genes (283): RHOB SOS1 KCNA6 PTPN6 CNTN6 SVIL PCLO PRSS36 GLRA3 C8A PRKCH DAXX OPN4 PCBD1 XRN2 ATG4B PIGQ TNF PIF1 EGR1 SH2D2A PPARG EDNRA SCIN LMO1 NIFK SNRPA1 REN CDK6 IFNA7 ITPKB ERCC6 MAP1B LARGE1 HAX1 DGAT2 LIN9 FOXN1 CCNA2 AGO1 RAB11B HNF4A NR1H4 SLC25A15 FOXI1 CD8B HTR4 SMARCD3 PPARGC1A FADS1 RSF1 RPL7A POLR2C CD47 PTEN SLC7A8 OPA1 PPM1G FMO1 CD24 DSCAML1 TBCD FXN PDE4D OXSM GML CCDC88C PTPRJ PLA2G10 CDC42EP2 URI1 PDIA2 DEFB103A POLR2L SLC4A11 MEP1B CELF1 CXCL9 OLA1 MYL10 VAV3 SNRK PGM5 CDKN3 S100B STMN1 MAP3K12 SNW1 SAA1 FOXD3 CD40LG HMGA2 FGFBP1 PGK2 TNPO1 DBP TRPS1 POLE TBX3 PSMD11 MAPK6 UBA52 DCTN1 DERL2 E2F1 DAPK3 HDAC4 PTHLH IL9R MRTFB HTR3B SPRED2 INTS8 NKRF UCP3 RPS25 PSMA4 CADM1 NPY5R GIT2 BCL2L1 PLA2G4C MDM4 POLR2K TAF11 MYL6 DUSP8 KCNA4 IL12RB2 GABRQ DMTN CALR PIK3CA CYP2J2 PDGFD MYO10 RGR FOXK2 IL1RAP SNRPD3 CAPG NPY IRAG2 NDUFS8 PCDHB13 HEXIM1 EFNA5 CCL11 TIMP1 GBP2 MMRN1 KIF13B UQCRC1 SCN2A HES6 SOD1 NUP98 SRI WAS INS IP6K3 GALNT10 ISG15 DYNC1H1 HIF1A ATP6V1C1 MAP4K2 LMAN1 UGT2B17 TLE1 MAPK1 EIF2AK4 SLC8A1 TGFBRAP1 TFAP2B CIB1 IL1R2 SCUBE1 H2AC7 PSMD7 NDUFA13 TXNL4A OMG C5AR2 PSMC6 P2RY11 WWP1 CNTN4 PLCZ1 ASPH CUL4A CAND1 PMP22 KCNK1 CASP1 POLQ OR4A47 PSMD14 KCNJ3 WNT11 ERBB2 SYK MAPT UBE2D3 GCHFR CRIPTO SUMO1 PFKFB1 TRIM28 RAD54L CXCR6 GMFB CLCF1 PSMC5 PIGG MAP3K5 FPR1 AP4B1 FZD5 CENPF MLYCD RPL4 ERN1 MED14 RPS23 GHRHR RPS27A NUDT2 EPHB6 OR2H1 RPL8 GRM1 PCNP GYS2 SSTR1 NUBP1 SHH NUDT10 CGRRF1 MED21 GFI1B GTF3C4 GSK3B NPFF BCAR1 SNRPD2 CARD11 PRPF8 F2 RPS6KA6 GNB3 TLK1 DUSP10 RAPGEF6 PEX7 THY1 PRKACB TYR CEBPG MAP4K4 INSR SERINC5 CUL5 GNAI3 EXOSC2 ERN2 SCN5A TRAPPC10 TSC2 SLC32A1 SLC17A7 TSC1 MOV10L1 LLGL1 PSMC3 GLCE PIK3R5 RPAIN RALBP1 EDA STK17B UBP1 PHF12

Column: 41598_2018_25357_MOESM4_ESM.xlsx-Pathway_database-Unnamed_138
Caption: we queried the induced DE genes in the MSigDB database32. Nine of the top 1**5**  Supplementary table 5
Genes (283): ATP6V1E1 PSEN1 FGG ICMT CD96 RPS24 MAP3K13 CUL5 GALNT11 SPRTN CEP290 HIRA STX1B TDG UAP1 UQCRB GHRL HCCS SCNN1A NUSAP1 TRPC1 FOXN1 RRAS U2AF1 PDIA3 GZMA GML SAA1 CASP2 SLC7A9 RUNX2 SYT1 EDN1 GABRR1 KCNJ4 IL36R LUM TAF12 SLC22A1 GLRB STC1 OXSM ERN2 GLE1 EGFL6 GEM COL10A1 XRN2 PTPRC ERCC8 COG3 RPL9 ZFP36 CANX UGT2B28 GCK SLC25A22 PAX7 SLC33A1 SOD3 SYNE1 HIF1A GNB4 FPR2 SCN7A PPP1R13B GRP AP4M1 PSMC6 CHEK1 NTS KALRN DDIT3 POLR2D MATR3 PIGH CD46 PSMA5 CARD14 TBCE RPS26 PLA2G12A ESR2 RIMS1 MYL6B RAB11B IPO5 PMS1 DCTN2 PTPRK EIF3A SNX6 YWHAB PSMD2 SUGT1 KCNA5 CAV3 NF1 INHA ERBIN DUSP12 SERTAD1 NDUFS3 OR2H2 KCNB2 RASA1 PDHB LCAT RGS16 TLR8 DAXX PLEC ATG4C BCL2L10 UQCRC2 GNAQ WNT16 PRKCI NF2 PAH TIPIN NUDT11 MEX3B PLN SSTR2 CENPF CRIPTO LMO4 P2RY2 DERL3 HNF4G TLE2 MED23 CLEC7A F2 DEK RAE1 INTS9 RAB11FIP1 GRM2 DUSP9 FOXK2 HEXIM2 KCNK10 SPHK1 ESPL1 CAPZA1 CXCR2 EXOSC3 RPL41 SIGIRR TLK2 RPGR OPRD1 PPP1R15A CADM3 YAF2 RAN MED1 PNPLA3 MYO18A ORC4 ACKR3 C9 FMO2 IL13 MSMO1 SNRPB CCNB1 NUDT3 GMFG SLC9A7 RPS28 IPPK PIF1 TNFRSF10B MAPK7 DSP PHF21A PFKL OR4A5 CIDEA EDNRB SPRR2D EHF NCAM1 PPIH SDCBP CYCS MST1R DYNC1I1 PRG3 PMM2 SSB FOXE1 CDC42EP4 PSMD8 NPY1R MDFIC MYL12A DCC WWP2 PPARGC1A PTPA IL2 CCL2 H2AC8 NUTF2 POLR2L HMGB1 KIF1A MAGT1 HDAC7 UBB PDCD6 NKX2-5 MAP1S ATAD5 FOXO4 LMAN2L DHCR24 STK3 F2R TGFB1 ZAP70 TSPO EPOR IFNA8 HVCN1 PDE7A NPFFR1 TRIO PSMC4 CDK7 PCDHB14 CD3G TOMM20 SMARCE1 SPRED1 MAP3K6 MED17 FZD6 GNL3 PDGFRA CCL11 SLC2A4 E2F2 RPL17 FADS2 GSTP1 LPXN WEE1 MDM2 RGN PIK3CB PSMD12 TSC2 CELF3 RNF11 NDUFV1 ISG20 PCSK5 EIF2B1 USP9X STRADA CDT1 GLMN DAG1 CD48 PEX14 SPACA3 PPP5C GABARAP SOS2 POLR3A SCN2B MAP4K5 ZBTB7B PSMA1 PIK3R6 MNAT1 GUCA1A BCL10

Column: 41598_2018_25357_MOESM4_ESM.xlsx-Pathway_database-Unnamed_139
Caption: we queried the induced DE genes in the MSigDB database32. Nine of the top 1**5**  Supplementary table 5
Genes (275): PLP1 TLE3 OPRK1 SFN PSMD1 PMS2 FZD7 SDCBP2 THRAP3 KCNK15 POLR2E ORC5 UTF1 UTP11 NPY2R FOXL1 PLA2G4A PDP1 MYL12B PPP6C TRPC3 CENPF SCNN1B P2RY6 MNX1 TNF JAK1 HES1 SLC25A3 EGFL7 TNFRSF1A RCE1 TRAPPC10 CHD1 SNW1 TNP1 GNB5 FDPS ATP6V1F MAP2 DGKK RPH3AL BCL3 IRAK1 BDKRB1 SCG2 PIK3CD PCDHB16 PITX2 PDIA4 SNRPD3 POMT1 HDAC1 RPS25 IRAK2 KCNJ5 MAP3K7 PIGK UGDH RYBP SYNPO MCL1 RPLP0 TMX1 IL27 LYVE1 MED24 TESMIN PPID SCN4A TAF13 SMS SLC22A16 COG7 HRAS U2AF2 ATF6 MAPK8 FGL1 CCND1 DAD1 CFAP263 APAF1 IL20 KCNA6 PPP1R10 OPA1 TRPC1 UQCRFS1 HIPK2 HIF1A PLAAT3 ERBB3 PPARGC1B SPRR2E SPN MMP1 RAC1 YBX2 CDC42EP5 NPFFR2 LCK PSMC5 IL13RA1 HMGA1 SNRPB2 FOXE3 RANBP2 PFKM STK36 SAE1 STRADB GUCA1B CDC16 COL11A1 RPL11 INHBA GLIS2 CALCRL GPAA1 CD47 THAP6 MYO18A SLC34A1 POP1 CLNK PTBP1 NDUFV2 CCNDBP1 MAPK10 PSMD9 GRM3 ERN1 CASP3 UQCRC1 LMX1B SPHK1 ESPN MED1 PXK NLRP12 F2 UHMK1 CXCR4 FRRS1 NFX1 YY1 PFKFB1 TNK1 XIAP RB1 H2AC14 RHO SPRED2 IPO9 RAB11FIP2 MYO1E EID1 E2F3 MAP3K2 RPS29 PRKCG CIDEB VDR CDKN1A PSMD13 MED12 NTSR1 HACL1 DCTN3 KDR NXT1 KCNC1 GLMN PFDN5 GNAS FBXO5 NF1 ZNF675 GAP43 PRKCZ SPI1 MPG CD52 TAC1 IFNB1 S1PR2 CELSR1 TMPRSS6 DSPP SOCS1 TNFRSF11A CARM1 KCNMB4 RAB13 GABRR2 SPRED1 CD74 DMBX1 EREG CAPZA2 DBH CHMP1A GMNN PDGFRB NUDT2 CCL2 DYNC1I2 PSMA6 IL15 TOMM22 WNT2 GNRH1 GALNT12 SUN2 PSMD3 ISG20 RNF144B NUDT4 RGS1 DHCR7 HINT2 NCAN LPCAT1 DCC KIF1B RPL5 EDN2 CA12 RPS19 GIPR MAL SRPK1 SCN9A CXCL1 CARD8 PDE7B F2R PIM1 PCSK6 CYSLTR1 GMDS POLR3A GRPR GABBR2 CABP1 DYRK1A GCLC OR4B1 PRG3 PEPD DDX25 POLR3B SLC30A5 FOXN3 PTPRM MED21 OR2J2 PEA15 EIF2B2 PPP1R15A FSCN2 EXOSC7 MYO6 EIF3C MALT1 PAH NFATC3 MVK ATG4D TAPBP SSTR3 ESRRG DDAH2 UGT2B4

Column: 41598_2018_25357_MOESM4_ESM.xlsx-Pathway_database-Unnamed_140
Caption: we queried the induced DE genes in the MSigDB database32. Nine of the top 1**5**  Supplementary table 5
Genes (270): UGT2B7 DES CDKN1B FGL2 FTO RPL6 UQCRH PHOX2B TAB1 GRM4 CFL1 MAP3K11 ATP12A PSMD14 DCTN4 EDN3 KDELR1 EIF2B3 GCLM KIF1C SLC22A2 FADD TRIM21 IVNS1ABP IRAK2 UTP18 RAB22A KHK GPS1 FDXR DVL1 TNFSF13 SNRPE MDH1 CASP4 HELZ2 PPARA OPRM1 KCNA7 OXSR1 LZTR1 FOXO1 SHC1 POLR2F WARS1 POLR3C RAD1 STRADA HCAR2 FOXF1 ITPR1 RELA PCDHB2 TARDBP NCK1 PSME1 EID2 TRPC3 PDPK1 SCNN1G GPNMB NEU3 EBP FGD1 TMEM176B WWTR1 LDB1 TOMM34 PSMC6 CIAPIN1 S100A11 PSMD4 CCND1 SKP1 NPY5R RAB11FIP3 PDIA3 MAP3K8 PIK3CG NPS PACSIN2 MYL2 CYSLTR2 FXN PLA2G1B NFATC4 HSP90AA1 DYRK1B SFTPD NUDT5 CIDEC SCAMP1 MMP10 PSMA7 GLA EMILIN2 EZH2 ZBTB16 TNFRSF1A GPAA1 PEF1 TFR2 CALY VWC2 STAT3 TMX1 MYO6 CHERP MFN2 RPS26 NR0B1 EVPL CD48 F2 IL27RA F2R RPL8 MALL DAP DYNC1LI2 CCNH NUDT3 MAPK11 BDKRB2 PPP1R9B ERP44 INSL4 CAVIN1 STK38 CARTPT CCND2 DDX41 RNF217 SPRED2 RAB1A PRKCG MTNR1A RPLP1 PF4 SSTR4 SLC25A6 FOXL2 DHCR24 PTPRN APBA1 NCALD HMGA1 TRPC1 TOP2A IL15 SLC34A3 CDC37 CBFB SLC34A2 MED6 MED26 PRC1 WNT2B TOR1A CAPZB CENPF TAF1A SNRPC KCNC3 OR4C11 MED13 UPF3B ORMDL1 PFKL GNG10 PDE1A IRS1 VCP RCC1 CHD2 SNCAIP PEX1 MTF1 PFKFB1 COL4A4 CXCL10 NDUFV3 POLR3B ATG5 SPRR2F SH3GLB1 HCFC1 PRKD1 GNAZ RTP1 PINK1 MAPK9 HMGCS2 IFNLR1 TNF TNFSF10 TNFSF12 SCN4B SCNN1B CNKSR1 NTSR2 PPARGC1A KCNJ6 CXCR5 XRCC6 COL12A1 SOX10 ERBB4 GCGR RNASEL HMGA2 GALNT13 CDC20 JAK2 FZD8 DEDD PPP3CA MAN1A1 PMF1 GRK1 DUSP2 GNB1 CDC7 REN IKBKB GALR1 MRE11 TAF1 PEPD CACNA1C SPN RLBP1 MAP3K3 TOPORS ATP7A CA14 DNAJC1 ZP2 RALBP1 TRPC4 QPRT GABRB2 NLRC4 SPRR2A PLCG2 PIK3CA MED12 HMGB2 E2F6 CD55 SPINT2 DDAH2 HDAC2 IRAK3 GUCA1C SRPK2 HESX1 PIGL EIF3D HIRA PPT1 PIK3R1 S1PR4 KCNK17 PSMD10 H2BC1 GPI PLS1 NKRF OR2J3

Column: 41598_2018_25357_MOESM4_ESM.xlsx-Pathway_database-Unnamed_141
Caption: we queried the induced DE genes in the MSigDB database32. Nine of the top 1**5**  Supplementary table 5
Genes (273): CFLAR GPR183 SLC40A1 RAB3A CXCL5 IRAK3 CD6 TAF1C VEGFD DEFB103A PIAS1 ATP1A1 SCN5A CIT MAP3K4 COL13A1 FCMR PFKFB1 SLIT2 SOD1 SPRY1 GSDME CEP290 PIK3R2 CBL ZBTB32 PRMT5 KDELR2 ROM1 PAFAH1B1 KCNC4 DNMT1 CALR PPP3CB FGD2 KIT MAN1B1 ZFYVE9 PDE1B COLQ MPV17 FZD2 SENP1 MED27 RPL9 HCAR3 RPS2 STUB1 MAP4K1 CCNO CA9 PSMD5 PURB PNKP ST6GALNAC4 TNF SLC9A7 CARD11 ELAVL2 ECD PSMA8 YAP1 ATP7B XYLT1 JAZF1 NOS1 GNG11 PSMD11 RO60 ITGB2 CCND2 RAB11FIP4 SPRR2B BID MAPKAPK2 HSCB UTP20 CASP5 DNAJA1 MAPK8IP2 RASA1 F2R ENDOU HGF TRPC5 IFNL1 MED14 PLEK PGF DAGLA OPA1 EEA1 DCX PC SNRPF GAPDHS SSTR5 PLA2G15 ESR2 SNUPN GALNT14 PCDHB3 STK38L CAV1 PTEN SCNN1D PIGM POLR2G HLF SCRN1 GUCA2B GNB1 PPP2R3B MAP3K6 DEDD MDH2 SPRR2G STRADB RPLP2 TNFSF13 NME2 YAF2 TCAP KCNK3 CAPRIN1 DYRK2 SPHK1 FADD RAB22A SELENOS MAPK13 VDAC1 PPARD GYG2 RPL7 TNNC1 STK11 CHRD OR4C12 RPS3 FZD9 RILP FGF2 MMP12 MAN1C1 RPS27A TRPC3 VPS45 REC8 PEX10 PRKD3 HNRNPA1 DUSP22 OPRD1 WNT3 THY1 MYO16 GALR2 NCK2 NUDT4 PML MAP4 CHD3 TLN1 GPX1 OSTC EZR CD52 IL15RA BEST1 MXD4 FOXF2 SCAMP2 MED13 TPT1 OR1D2 PPL TAOK2 RAMP1 SLA2 CCND3 JAK3 OPN1LW TARDBP NPSR1 GLP1R KCNK1 TP53 PFKM RPL18 NKX2-5 CDKN1C APBB3 HEY1 HSP90AB1 SP1 FOXN2 GPS2 GNL3 RAD17 EIF3E GNB2 PLA2G2A KIF3B RTP2 DDX41 PTPRN2 YBX1 ECHS1 HDAC1 DVL2 NR0B2 TNFSF12 PLA2G4B EIF2B4 PSMD1 GHRL POLR3C PRKAA2 FLNA HNF1A IKBKE SNRPD1 CNR1 SKP2 POLR3D PSME2 SLC34A3 MYCBPAP DAP3 NPC1 SUDS3 MYL5 LPAR2 KCNAB1 NEFL CDC23 MYO9B CDH1 RAB26 GGCX PIK3R1 MRTFB IFNLR1 GRM5 PEX12 PPOX TNFAIP8 CIDEA NFE2L1 ANOS1 PSMD2 SERINC1 FOXO3 DYNC2H1 ITPR2 SET TRPC4 H2BC3 OR2K2 F2RL1 PPY SLC22A3 ATOX1 CXCR6 GBA2 TONSL HASPIN ITGB3BP UQCRHL LZTS1 HMGB1 GABRR1

Column: 41598_2018_25357_MOESM4_ESM.xlsx-Pathway_database-Unnamed_142
Caption: we queried the induced DE genes in the MSigDB database32. Nine of the top 1**5**  Supplementary table 5
Genes (271): CHD4 PGD GTF2F1 PNP NSF LPAR3 TMOD2 GABRR2 YWHAH SLC35A1 CDC26 NCOA4 SCN7A PTPRO CDKN2A CIRSR GNG12 CBLC GNA15 MRPL19 PSMB1 DNAJB1 KCND3 YARS1 RPS6KA4 KCNAB2 RAB11FIP5 PRUNE2 EIF2B5 PSMD10 PDPK1 COL17A1 GNB3 CAPG ITLN1 SIN3A CCNH GYPC F2RL1 KCNK10 DVL3 MED16 FYRD1 SLC22A4 REN RPN1 PLA2G2D HNRNPK TARBP2 STAC MED30 HEY2 HNF1B POLR2H SP140 LATS1 PIGN PTGDR2 SNRPG PRMT5 SP4 CNR2 CHRM1 SPHK1 STK17A PRKX TRPC4 GHRL NFKB1 OPN1MW ELOB HSD17B10 ELF1 POLR3E SCTR HHIP PIR TAF2 GSPT1 DUSP3 SUMO1 TMPRSS3 RTP3 CXCR2 NPC1L1 RPLP0 FOSL1 STK4 OR4C13 PAK1 MAP3K8 FZD5 RPL7A DDX11 TAB1 RPS20 GALNT2 DEK TNFRSF10D ITK DAPK1 PRKAB2 FARP1 FBL NRAS PHEX PRELP CARD11 SPRY2 RP1 POLR3D PEX1 PSME4 GABBR1 MYL7 HCRT TRPC6 SCNN1G TNNI3 KCNK4 PLOD1 OR1D5 PEX12 EDF1 PPP3CC PIM1 PIK3CA EPO MGAM FCMR PLA2G15 FOXO1 RAD51 FASTKD4 RASGRP4 ATP8B1 IKBKG IAPP TRPC5 DEDD2 XPO6 RPS29 MAPKAPK3 SMAD3 CD63 KDSR RAD51AP1 CLCF1 HERC1 VDAC2 GCDH POLR2A RINT1 SERINC2 CCND3 CGREF1 OR2L13 APC FAS WHRN MMS19 CD55 FOS FGD4 ECI1 BFAR TNFAIP8 PDS5B GTPBP4 PSMD12 DYRK3 SPRED1 SMURF1 WNT3A RAD21 MED14 ATP1A3 KHDRBS1 PCDHB4 NUDT5 PTPA CHERP DR1 IL17A MAPK14 RAPSN GHSR GSK3B PLG PGAP1 NEO1 KPNA1 MAFA CCNT1 FJX1 MYO6 PYGB MATN1 MMP13 NME3 MAP3K5 JAKMIP1 SRD5A2 GRM7 PTTG1IP NLRP12 CAV3 ZCRB1 CBL GNB2 ATP1A2 HMGB1 F2RL2 KIF4A PIK3R2 IFNL1 PSMD6 SENP2 RPL18A TRADD SPR PLA2G4C CACNA1A SLC4A1 FOXH1 F2R TPR TNNC2 GRM6 TP53 BIK GALR3 SOD1 ZBTB7A SCAMP3 DAGLB ZFP1 PPP1R8 COPA TPX2 MAP7 KAT5 SENP1 RAB27A MYC EIF3F MAP4K2 HEXB NAGPA MBTPS1 CASP6 TP73 OPRK1 TNFSF13B SNRPD2 EFNB1 CDH13 UQCRQ PSMD3 FOXO4 ITPR3 PARP1 PLCB1 DEDD RPS3A DEFB1 IL32 GBGT1 DYNC2LI1 CRIPTO NR1H2
